Source: Rummagene, which extracts columns of genes from supplementary tables. Genes are given as human symbols even where the study used another organism, and not in the table's order.

Genes (660): A1CF, A2M, AASDHPPT, ABCB10, ABI2, ABL1, ABRA, ACADL, ACD, ACHE, ACOT6, ACP6, ADAMTS1, ADAMTSL4, ADAT2, ADRB2, AGA, AIF1L, AKT1, ALAS2, ALB, AMACR, AMBRA1, AMFR, ANKS1A, AP2M1, API5, APP, APPBP2, AQP6, ARF4, ARFGAP2, ARHGAP45, ARL13B, ARMCX3, ARRB1, ARRB2, ASF1B, ASNSD1, ASPH, ASPRV1, ATN1, ATP1A3, ATXN1, ATXN7L3, B2M, B4GALT5, BAG3, BAG4, BAG5, BAG6, BANP, BARD1, BCL2, BCS1L, BGN, BHLHE40, BIK, BIRC6, BMP7, BOLA3, BRAF, BRAT1, BRCA1, BTF3, BTK, BTRC, BUB1B, C1QTNF8, C2CD5, C3, CA10, CABS1, CACNA1H, CACUL1, CALM2, CAMK2A, CAMK2B, CAND1, CANT1, CANX, CARD14, CARS2, CASP8, CBLB, CBX5, CCDC121, CCDC186, CCDC25, CCDC71, CCR2, CCT3, CCT5, CCT6B, CD2BP2, CD3E, CDAN1, CDC40, CDC42, CDH2, CDK15, CDK16, CDKL5, CEP89, CFAP53, CFB, CFI, CHAC2, CIDEB, CLK1, CMA1, COL14A1, COL3A1, COL9A2, COMMD2, COPG1, COX15, CPQ, CREB1, CREB5, CREBBP, CRISPLD2, CRNKL1, CRX, CSF1, CSNK1G1, CSNK2B, CST4, CTDSPL, CTNNB1, CUL2, CUL3, CUL4B, CUTC, CYB5R3, CYLD, CYP1B1, CYP3A4, CYSRT1, DCLRE1A, DDB1, DEFB1, DGCR6L, DHODH, DHRS4L2, DHX38, DLG1, DLG4, DLG5, DLGAP4, DMXL1, DNAH2, DNAJA4, DNAJC16, DNMT3A, DOC2A, DOK2, DPM3, DPP4, DRD5, DSG4, DSP, ECT2, EEF1A1, EGFL7, EGFR, EHBP1L1, EIF1AX, ELF2, ENDOV, ENKD1, ENTPD3, EP300, EPB41L4B, EPHA6, EPS8L3, ERAP1, ERBB2, ERBB3, ERBB4, ERC1, ERCC5, ERCC6L2, ESCO2, ESR1, ETV6, EWSR1, EXD3, EXOSC7, FAM161A, FAM9A, FAM9B, FAT3, FAXDC2, FBXL2, FBXO2, FBXO41, FBXO7, FBXW11, FBXW7, FCHSD2, FCRL1, FDFT1, FEV, FGD5, FGF20, FGFR1, FGFR2, FGFR3, FGFR4, FLNA, FN1, FNDC3B, FOXA1, FOXK1, FOXN1, FOXN4, FTH1, FUS, FZD8, GABBR1, GAK, GGPS1, GJC2, GLT8D1, GLTP, GMCL1, GMPS, GNA13, GOLGA2, GON4L, GOPC, GORASP2, GPR6, GPRASP1, GRB2, GRID2, GRM5, GULP1, GZMK, HABP2, HADHA, HDAC10, HDAC8, HDC, HECW2, HELQ, HERC1, HGS, HIRIP3, HIVEP1, HLA-DMB, HNRNPK, HOXA1, HOXB4, HOXD8, HP1BP3, HRAS, HSF2BP, HSF4, HSP90AA1, HSP90AB1, HSPA8, HSPA9, HSPB1, HSPD1, HTR3C, HTT, ICOSLG, IFI16, IFIT3, IFT43, IKBKE, IL10RB, INPP5A, INSL3, INSR, IPO8, IQCB1, IQGAP1, IQUB, ITGB3, JUN, KAT2B, KAT5, KBTBD8, KCNAB3, KCNIP4, KCNJ13, KCNMA1, KDM1A, KDM5B, KDR, KEAP1, KIAA0930, KIAA1586, KIF2A, KIF4A, KL, KLHL7, KRT31, KRT40, KRTAP10-8, KRTAP2-3, KRTAP4-4, KXD1, LARP7, LASP1, LDB2, LEF1, LEPROT, LGALS1, LGMN, LIG4, LINGO1, LIX1, LNX1, LPAR1, LPIN2, LRATD2, LRP4, LRRC59, LRRK2, LY6G6C, LYN, LYPD2, MACF1, MAGEF1, MAOA, MAP1A, MAP4, MAPK14, MAPK8IP2, MAPK9, MAPT, MCHR1, MCM2, MCM8, MDFI, MDM2, MEF2C, MEOX2, MERTK, METTL18, MFAP2, MFGE8, MGAT4B, MGAT4C, MICU2, MITD1, MKRN1, MKS1, MLH1, MME, MOSPD3, MPP1, MPZL1, MRPL40, MRPS9, MS4A2, MSX1, MTARC1, MTMR3, MTMR6, MTNR1A, MTUS2, MUS81, MYC, MYH6, MYL9, MYO18A, NCK2, NCKAP5, NCOA1, NCOA3, NCSTN, NDUFS7, NEDD4, NELFCD, NEMP1, NEUROD4, NEUROG2, NFATC1, NIN, NMI, NOLC1, NOTCH3, NPY1R, NPY4R, NR2F1, NR3C1, NRAP, NTRK1, NXF1, OLFM3, OLIG3, OLR1, OPRM1, OR10H3, OR5H1, OR7C2, OR7D4, OTX1, PACS2, PADI4, PAK4, PAPLN, PARP2, PAXIP1, PCNT, PCOLCE, PEBP4, PEX5, PGP, PHKA2, PI4KA, PICK1, PIK3R1, PKIG, PLA1A, PLA2G2D, PLCG1, PLEKHF2, PLEKHG4, PLK1, PLPP1, PLTP, PML, POLD4, POLR1C, POMGNT1, POT1, POU4F2, PPA1, PPFIA1, PPIL3, PPME1, PPP1CA, PPP1CB, PPP1CC, PPP1R11, PPP1R3F, PRKACA, PRKCE, PRKCSH, PRPF40A, PRSS1, PRSS8, PSCA, PSMA3, PSMB4, PSMD10, PTK2, PTPN11, PTPN6, PYGM, PYHIN1, RAB19, RAB39A, RAB6B, RAC1, RAD21, RALGAPB, RASAL1, RASGRP2, RASGRP3, RBBP6, RBM38, RBM6, RCOR2, REL, RELA, RFPL4B, RHBDD2, RHOA, RHOB, RHOU, RIBC1, RIMS1, RNF207, RNF44, RNPS1, ROR2, RPL7, RPL8, RPS6KA3, RXRA, S100A7A, SAR1B, SARAF, SAXO1, SBSPON, SCAF1, SCN1A, SCN4B, SCO1, SDCBP, SEC16A, SEC24A, SETBP1, SETX, SGK1, SGTA, SH2D4B, SH3GLB1, SHBG, SLC15A1, SLC19A3, SLC25A12, SLC29A1, SLC30A1, SLC30A3, SLC38A2, SLC44A3, SLCO1A2, SLFN5, SLPI, SMAD2, SMAD4, SMC6, SMCO3, SMG5, SNRPA, SNRPE, SNTA1, SNX18, SORBS3, SOX10, SOX4, SP1, SPATA19, SPC24, SPC25, SPEF1, SPNS3, SPPL2C, SRP14, SRP19, SRPK1, SRPK2, SS18L1, SSBP1, ST13, STRN4, STXBP5, SUDS3, SULT1A1, SUV39H2, SUZ12, SYNE3, SYNGAP1, SYT12, TAGLN, TBC1D10B, TBC1D4, TCEAL2, TCERG1, TCF3, TCF4, TCTN3, TEKT2, TERF1, TERF2IP, TEX264, TFAP2A, TFAP2C, TFDP2, TFRC, THYN1, TINF2, TLN1, TLR4, TLX3, TMED8, TMEM220, TMEM254, TMEM259, TMEM31, TMIE, TNFSF13, TNIP1, TNS2, TOE1, TONSL, TP53, TPD52L3, TPI1, TRA2B, TRAF6, TRIM23, TRIM27, TRIM28, TRIM42, TRIM68, TRIP10, TRIP13, TRMT5, TRPC5, TSHB, TSLIG1, TSPAN31, TSPAN5, TTC21B, TTC23L, TTC31, TTC36, TTLL7, TUBA3D, TUSC3, UBC, UBE3A, UBN1, UBQLN1, UBQLN2, UBR4, UBXN2B, UCN3, ULK4, USP15, USP16, USP17L2, USP21, VAC14, VAMP2, VCAM1, VCP, VHL, VIPR2, VMA21, VPS29, WASF1, WDR5, WDR89, WDSUB1, WFS1, WIPF2, XPO1, YEATS4, YIPF3, YWHAB, YWHAE, YWHAZ, ZBP1, ZBTB16, ZBTB45, ZDHHC17, ZER1, ZFP36L1, ZFP69B, ZFYVE21, ZHX2, ZIC3, ZNF17, ZNF331, ZNF600, ZNF626, ZNF679, ZPR1, ZRANB1, ZSWIM3
Column: mmc2.xlsx-S8_-_Genes_impact_identificatio-Table_S2_High-impact_genes_identification_-_Full_list

Paper: PMC13091781
